Source: Rummagene, which extracts columns of genes from supplementary tables. Genes are given as human symbols even where the study used another organism, and not in the table's order.

Genes (14): ACTB APBB2 APOBEC3A CCR1 CD4 CNTNAP2 CPT1A DNMT3A FPR3 GAD1 IMPA2 TET1 TET2 TET3
Column: main.nxml-Table_2--Primer_probeGene_symbol

Paper: PMC11261145
